Source: Rummagene, which extracts columns of genes from supplementary tables. Genes are given as human symbols even where the study used another organism, and not in the table's order.

Genes (17): ZEB2, NOTCH2, VIM, CDH1, KRT18, KRT7, GRHL1, SIX1, FN1, TCF4, TGFB2, ZEB1, TGFB3, SERPINE1, KRT19, KRT8, ELF3
Column: 13020_2021_Article_547.nxml--Genes
Caption: tumor single cells in CRC with TCM syndromes. We found epithelium-specific ETS transcription factor **3**  Screening of EMT-related DEGs in tumor single cells in CRCELF3KRT7KRT8KRT18KRT19CDH1GRHL1FN1SERPINE1TCF4VIMTGFB2TGFB3SIX1NOTCH2ZEB1ZEB2

Paper: PMC8650518
